Paper: PMC3114768
Source: Rummagene, which extracts columns of genes from supplementary tables. Genes are given as human symbols even where the study used another organism, and not in the table's order.

Column: pone.0020763.s007.xls-Sheet1-Symbol
Caption: gene expression changes associated with the lesion side (n = 619 genes; Figure 2b; **Table S5**)  Differentially expressed genes due to the lesion in animals with seizures. This table summarizes the genes that are differentially expressed between the lesioned and non-lesioned hippocampi in animals with seizures. The gene symbols, gene names, and Refseq identifiers are shown in the first column. The probe on the Agilent platform and the fold change and differential expression p-value for that probe is shown in the fourth, fifth, and sixth columns. The probe on the Codelink platform and the fold change and differential expression p-value for that probe is shown in the seventh, eighth, and ninth columns.(XLS)  Click here for additional data file
Genes (538): A2M, ABCA2, ABI2, ABI3, ACAA2, ACADL, ACBD4, ACSBG1, ACSL1, ADAMTS1, ADAMTSL4, ADCY4, ADGRE1, ADGRG2, ADRA1D, AGT, AIF1, AKAP5, ALCAM, ALDH2, ALDOC, AMPD3, ANKRD13A, ANXA1, ANXA2, ANXA3, ANXA4, APOD, APOE, AQP4, ARAF, ARF3, ARG1, ARG2, ARHGDIB, ARHGEF25, ARL11, ARL2, ARPC1B, ASIC2, ASNS, ASPA, ATP1B2, ATP1B3, ATP2B1, ATP6V0E1, AXL, BAIAP2, BCAN, BCAS1, BCL2A1, BDNF, BHLHE40, BIN2, BLNK, BOK, BRINP1, BRINP2, BST2, C1QA, C1QB, C2, C2CD2L, C3, C4A, CA2, CA3, CABP1, CACNA2D3, CACNB3, CALB2, CALCB, CALD1, CAMK2A, CAPG, CARHSP1, CARTPT, CASP4, CBLN2, CCL4, CCNG1, CD164, CD37, CD44, CD48, CD53, CD81, CD82, CD86, CDC42EP2, CDH13, CDH19, CDHR5, CDKN1C, CERS2, CFH, CH25H, CHGB, CHI3L1, CHN1, CHRM3, CHRNA7, CIB1, CITED2, CLDN1, CLDN11, CLDN19, CLDN9, CLEC4A, CLIC1, CLIP4, CLSTN2, CLU, CNKSR3, CNN3, CNP, CNTF, CNTN2, COL23A1, COLEC12, CORO1B, CP, CRIP2, CRYAB, CRYL1, CSRP1, CSRP2, CST3, CST6, CSTB, CTSB, CTSD, CTSH, CTSS, CXCL10, CXCL16, CYB5R2, CYBRD1, CYP26B1, DBI, DBP, DDAH1, DDAH2, DECR1, DEGS1, DGAT2, DGKA, DGKZ, DLX5, DNAH1, DNASE2, DPP7, DYRK3, ECE1, ECEL1, ECHS1, ECI1, EDNRB, EFEMP1, EGR2, EHD3, EHD4, EMB, EMP2, EMP3, ENC1, ENO2, ENPP2, ENTPD2, ERAP1, ETFA, EYA2, F10, F13A1, F2R, FABP7, FAH, FBXO2, FCGR2B, FGL2, FILIP1, FKBP1A, FKBP5, FNDC1, FOS, FTH1, FUCA1, FXYD3, FXYD5, FZD1, GAA, GABBR2, GABRB1, GABRD, GAL, GALC, GAMT, GAP43, GATM, GBP2, GCSH, GFAP, GFRA2, GGT7, GGTA1, GIT2, GLIPR1, GLRA2, GLUD1, GNA15, GNG11, GNG8, GP1BB, GPC4, GPD1, GPM6B, GPR12, GPR149, GPR37, GPR88, GPX1, GRIK5, GRM4, GRN, GRP, GSN, GSTA3, GSTM4, GSTM5, GTF2F2, GUSB, HAPLN2, HCRT, HEXA, HIVEP2, HMOX1, HS3ST2, HSD11B1, HSD17B4, HSPB1, HSPB8, ICAM1, ID3, IDI1, IFI30, IFIT1, IFNGR1, IGFBP2, IGFBP5, IGFBP7, IGSF1, IGSF10, IGSF8, INPP5D, INPP5J, ITGAL, ITIH3, ITM2B, ITPKA, KAT2B, KCNA2, KCND2, KCNH1, KCNJ13, KCNV1, KLK6, LAMB2, LAMP1, LAMP2, LAP3, LAPTM4A, LAPTM5, LCAT, LCP1, LCP2, LDHB, LDHD, LGALS1, LGI4, LGMN, LMO7, LPL, LRRC23, LRRC7, LRRN3, LYZ, MADD, MAG, MAL, MALL, MAN2B1, MAP2K1, MBP, MCAM, MDK, MGMT, MGST1, MMP14, MMP16, MOG, MPDZ, MPEG1, MRGPRF, MSX1, MT1A, MT3, MVP, MYO1D, MYO7A, NCF1, NCR3, NDRG2, NECAP2, NECTIN2, NEFL, NELL2, NEUROD1, NFE2L2, NFKB2, NINJ2, NNAT, NPC2, NPR1, NPTN, NR3C2, NR4A3, NSMF, NT5DC2, NT5E, NTRK3, NUAK2, OLFM1, OLFM3, OPALIN, OPLAH, OSTF1, P2RX4, P2RY6, PADI2, PAICS, PALM2AKAP2, PALMD, PARP3, PBLD, PCP4, PCSK2, PCSK4, PDE10A, PDE8A, PDLIM3, PGRMC1, PHGDH, PHYHD1, PHYHIP, PLAAT3, PLAT, PLCB4, PLCD4, PLD1, PLEK, PLEKHB1, PLLP, PLPP2, PLSCR4, PMP22, PON2, PPP1R14A, PPP1R1A, PPP3CA, PPP3R1, PRDX1, PRDX2, PRDX4, PRKAR1A, PRSS35, PSAT1, PSMB8, PSMB9, PTGDS, PTGS2, PTH1R, PTHLH, PTMA, PTPN6, PTPRD, PTPRF, PYCARD, QDPR, RAB13, RAB3B, RAC2, RARRES2, RASD2, RASSF2, RASSF5, RCN2, RDX, RELA, RENBP, RETSAT, RGS12, RGS3, RHOG, RND2, RPE65, RPL10, RPL11, RPL19, RPL24, RPL28, RPL30, RPL31, RPL32, RPL37, RPL41, RPN2, RPS11, RPS13, RPS15A, RPS17, RPS23, RPS24, RPS27, RPS29, RPS3A, RPS6, RPS8, RTN4R, RXRA, RXRG, S100A1, S100A10, S100A3, S100A4, SAA4, SAMD14, SAMSN1, SCAMP2, SCARB2, SCD5, SCN3B, SCN7A, SDC4, SERPINF1, SERPING1, SERPINH1, SERPINI1, SGCG, SH3BP5, SH3GL3, SKAP2, SLC12A2, SLC12A4, SLC13A5, SLC15A3, SLC16A1, SLC17A7, SLC1A1, SLC1A3, SLC20A2, SLC27A2, SLC27A5, SLC2A13, SLC2A4, SLC2A5, SLC30A3, SLC44A1, SLC6A1, SLC6A8, SLC6A9, SLC7A3, SLC7A7, SLN, SMPDL3A, SNAPC2, SOD1, SP110, SP140, SPARC, SPARCL1, SPON1, SPP1, SPSB2, ST3GAL4, ST3GAL5, STOM, STS, STX4, STXBP3, SYN2, SYNE1, SYT1, TAC1, TAGLN, TAGLN3, TBXAS1, TCF4, TCIRG1, TEKT1, TEP1, TF, TIMP2, TJP2, TLE3, TMED10, TMEM123, TMEM176B, TMEM98, TMT1A, TNFRSF1A, TNFSF15, TPP1, TPT1, TRPC6, TSPAN1, TSPAN2, TSPO, TTC12, TUBA8, TUBB6, TXNIP, TYRO3, TYROBP, UBE2L6, UGP2, UNC13C, VAMP8, VCAM1, VGF, VIM, VKORC1, VTN, WASF1, WNK1, WNT4, WSB1, ZFP36L1, ZMYND10

Column: pone.0020763.s009.xls-Sheet1-Symbol
Caption: without seizures (ESL-L = ES). This analysis identified 381 differentially expressed genes (Figure 2c; **Table S7**)  Differentially expressed genes due to seizures in the lesioned hippocampus. This table summarizes the genes that are differentially expressed between the non-lesioned hippocampi in animals with and without seizures. The gene symbols, gene names, and Refseq identifiers are shown in the first column. The probe on the Agilent platform and the fold change and differential expression p-value for that probe is shown in the fourth, fifth, and sixth columns. The probe on the Codelink platform and the fold change and differential expression p-value for that probe is shown in the seventh, eighth, and ninth columns.(XLS)  Click here for additional data file
Genes (326): ABHD1, ABHD14A, ACSL1, ADH4, ADK, ADPRH, AFAP1, AGPAT1, AKAP1, ALDH3A2, ALDH9A1, ALOX5AP, ANXA7, APOE, AQP2, ARC, AREG, ARF1, ARF3, ARF4, ARF6, ARHGEF1, ARL2BP, ATP1B2, ATP5F1A, ATP5PB, ATP6V0C, AXL, AZI2, BASP1, BCL10, BHLHE41, BIN2, BOK, BPGM, BRD2, BSN, CANT1, CANX, CAPG, CAPN7, CASKIN1, CCT5, CD164, CD47, CDK9, CHRNE, CIT, CLOCK, CMA1, CMKLR1, CNNM2, CNTN3, COL5A3, COMT, COQ8A, CP, CPT2, CREBBP, CRHBP, CRK, CSRP2, CTSS, CTSW, CYP11A1, CYP2E1, CYP8B1, DAP3, DDC, DLGAP1, DNAAF1, DNAJA1, DNASE1, DND1, DNMT3A, DR1, DRD4, DRG1, DUSP5, DYNC2LI1, DYNLL1, EBP, ECM1, EDNRA, EGLN2, EIF4B, EPN2, ERRFI1, EXOC2, FGF1, FN1, FOXE1, GAB2, GABRA1, GALNT11, GAS6, GAST, GDF15, GDNF, GFAP, GKAP1, GLUD1, GNA12, GNG8, GNMT, GRAMD2B, GRB7, GRK1, GSTA3, GTF2B, GTF2I, GUCY1B1, H1-6, HAT1, HCRT, HIBCH, HNF1B, HNRNPC, HOMER2, HP1BP3, HRH3, HSF2, HSFY1, HSPB8, HYOU1, IDH3A, IFNGR1, IFT74, IGF2R, IGHMBP2, IRF1, ITGB1, ITM2B, KCNE1, KCNIP2, KLF10, KLHL7, KPNA3, KPNA4, LAP3, LARS1, LCP1, LCP2, LIF, LIPC, LRRC8D, LYPD1, LYZ, M6PR, MACROD1, MAOB, MAP1A, MAP2K1, MAP3K11, MAPK1, MARK1, MDH1, MDH2, MESD, MME, MOAP1, MOCS2, MRFAP1, MSH5, MYD88, MYLK2, MYOCD, MYOD1, NARS1, NEDD9, NFKB2, NFKBIB, NIF3L1, NIFK, NOS2, NOSTRIN, NR2F2, NR4A3, NTF3, NTRK2, NUDC, NUDT3, OPRK1, PADI1, PALM2AKAP2, PARP3, PAX4, PDE4A, PDE8A, PDIA5, PDP1, PDZD2, PELP1, PEPD, PFKFB2, PFN1, PFN2, PGK1, PGM1, PGRMC1, PICALM, PIP5K1B, PITPNM1, PKLR, PLIN1, PMFBP1, PMP22, PMPCA, PPP1R3C, PPP2R1B, PPP3R2, PQBP1, PRLR, PSAT1, PSMA1, PSMB2, PSMD6, PSMD9, PTDSS1, PTPN23, PTPRZ1, PUS1, PXK, PXYLP1, RAB11A, RAB3IP, RAB4B, RAI14, RAN, RFC3, RGN, RHBDF1, RHOH, RNASEH2A, RNF135, RNF44, RPL24, RPL6, RPS15A, RPS26, RPS9, RTN1, RUNX3, RXRA, S100A3, S100A4, SAE1, SAMD4B, SCN2B, SCN4B, SCRN1, SCT, SEC13, SEC31A, SERPINA1, SERPINB5, SERPINB7, SERPING1, SF3B4, SH3GL3, SLC22A6, SLC29A1, SLC30A3, SLC39A6, SLC3A2, SLC9A1, SMPD1, SPDYA, SRP54, SRPK3, ST7L, STAP2, STAT1, STRADA, SUN1, SUPV3L1, SYCP3, TACC2, TAF9B, TANC1, TAOK3, TARS1, TBXA2R, TENM2, TERF2IP, TH, THRAP3, TM9SF2, TMED2, TMEM106B, TMEM33, TNK2, TNP2, TPM1, TPM3, TRIM35, TRMT10C, TSG101, TSPAN3, TTLL1, TUBA8, TUBB6, TXN, UBAC1, UBAP1, UBE2N, UBE2V2, UBQLN1, UGT1A7, UTP4, VAC14, VDR, VEZT, VIM, VTN, WARS1, WDR1, WDSUB1, WIPF3, YBX3, YWHAE, YWHAG, YWHAQ, ZC3H8, ZMAT2, ZPBP

Column: pone.0020763.s006.xls-Sheet1-Symbol
Caption: independent of any epileptic processes because these animals did not have seizures (Figure 2b; **Table S4**)  Differentially expressed genes due to the lesion in animals without seizures. This table summarizes the genes that are differentially expressed between the lesioned and non-lesioned hippocampi in animals without seizures. The gene symbols, gene names, and Refseq identifiers are shown in the first column. The probe on the Agilent platform and the fold change and differential expression p-value for that probe is shown in the fourth, fifth, and sixth columns. The probe on the Codelink platform and the fold change and differential expression p-value for that probe is shown in the seventh, eighth, and ninth columns.(XLS)  Click here for additional data file
Genes (22): A2M, CAPG, CHRNA7, CP, EMP3, F13A1, GFAP, GSN, GSTA3, HSPB1, HSPB8, ID3, LCAT, PTPRD, S100A4, SCN7A, SERPING1, SGCG, SPP1, TAGLN, TF, VIM

Column: pone.0020763.s008.xls-Sheet1-Symbol
Caption: effects of chronic seizures and unrelated to the effects of the lesion (Figure 2c; **Table S6**)  Differentially expressed genes due to seizures in the non-lesioned hippocampus. This table summarizes the genes that are differentially expressed between lesioned hippocampi in animals with and without seizures. The gene symbols, gene names, and Refseq identifiers are shown in the first column. The probe on the Agilent platform and the fold change and differential expression p-value for that probe is shown in the fourth, fifth, and sixth columns. The probe on the Codelink platform and the fold change and differential expression p-value for that probe is shown in the seventh, eighth, and ninth columns.(XLS)  Click here for additional data file
Genes (321): ABHD1, ABHD14A, ACSL1, ADCY5, ADD1, ADH4, ADK, AFAP1, AGPAT1, AKAP1, ALDH3A2, APBA1, APOE, AQP2, ARC, ARF3, ARF4, ARF6, ARHGEF1, ARID4B, ARL2BP, ATG7, ATP5PB, AZI2, BCL10, BIN2, BMAL1, BPGM, BRD8, BSN, CACNA1C, CAMK2G, CANT1, CANX, CAPN7, CARTPT, CASKIN1, CCNG1, CD47, CDH13, CHFR, CHGB, CIT, CLOCK, CLPS, CMA1, CMKLR1, CNTN3, COL27A1, COQ8A, CREBBP, CRK, CTSB, CTSS, CXCL9, CYP2E1, CYP8B1, DAP3, DDC, DGKA, DLG1, DLGAP1, DNAAF1, DNAJB13, DNASE1, DR1, DUSP5, DYNC2LI1, DYNLL1, EBP, ECM1, EGLN2, EIF4B, EPN2, ERRFI1, EXOC2, FGF1, FKBP5, FN1, FOS, FOXE1, GAB2, GABRA1, GAL, GALNT11, GAS6, GAST, GDF15, GJB6, GKAP1, GLT8D1, GNMT, GPD1, GPR88, GRB7, GRK1, GRM7, GTF2I, GUCY1B1, H1-6, HAT1, HCRT, HIBCH, HNF1B, HNRNPC, HOMER2, HP1BP3, HRH3, HSF2, IDE, IDH3A, IFIT1, IFNGR1, IFT74, IGF2R, IGHMBP2, IRF1, ITGB1, ITM2A, ITPR1, KALRN, KCNE1, KCNH1, KCNMA1, KLF10, KLHL7, KPNA4, LCP2, LDHC, LIF, LIPC, LMO7, LRRC23, LRRC8D, LYPD1, LYZ, M6PR, MACROD1, MAOB, MAP1A, MAP2K1, MAP2K2, MAP2K5, MAP3K11, MAPK1, MAPK14, MARCKSL1, MARK1, MARK3, MDH2, MESD, MFAP4, MME, MPRIP, MRFAP1, MSH5, MYLK2, MYNN, MYOCD, NADSYN1, NARS1, NAT8, NCAM1, NDRG2, NEDD9, NFKB2, NOS2, NOSTRIN, NR2F2, NR3C1, NR4A3, NRCAM, NRDC, NTF3, NTRK2, NUDT3, OGA, OLFM2, OPALIN, OPCML, P2RX7, PADI1, PARP3, PCSK2, PDE4A, PDE8A, PDIA5, PDP1, PELP1, PFKFB2, PGK1, PICALM, PIP5K1B, PITPNM1, PKIG, PLA1A, PLAG1, PMFBP1, PMP22, PPP1R1A, PPP1R3C, PPP2R1B, PPP2R2A, PPP2R2B, PPP3CA, PPP3R1, PPP3R2, PPP5C, PRKAG2, PSAT1, PSMA1, PSMA2, PSMB2, PSMD9, PTDSS1, PTGS1, PTH1R, PTK2, PTPRZ1, PXK, PXYLP1, QDPR, RAB11A, RAB3IP, RAB4B, RAI14, RALA, RGN, RHOH, RNF135, RNF146, RPL24, RPL6, RPS15A, RPS26, RPS27, RPS9, RTN1, RUNX3, SAE1, SAMD4B, SCRN1, SCT, SDC1, SEC13, SEC14L2, SEC31A, SERPINA1, SERPINB7, SF3B4, SFSWAP, SH2D2A, SLC22A6, SLC22A7, SLC29A1, SLC30A3, SLC3A2, SLC6A9, SLC9A1, SMIM3, SMPD1, SPDYA, SPON1, SRP54, SRPK3, STAT1, STRADA, STRBP, SUPV3L1, SYT1, TAC1, TACC2, TAF9B, TANC1, TAOK3, TARS1, TCF4, TDRD3, TENM2, TERF2IP, TF, TH, TMED2, TMEM106B, TMEM80, TNK2, TNP2, TPM1, TPM3, TPP1, TPRKB, TRAK2, TRIM35, TSG101, TSPAN3, TSPAN8, TTLL1, TUBA8, TUBB6, TXN, TYRO3, TYROBP, UBAC1, UBE2B, UBQLN1, UGT1A7, UTP4, VAC14, VDR, VEZT, VPS45, WARS1, WDR1, WDSUB1, WIPF1, WSB1, YBX3, YWHAG, ZBED3, ZMAT2, ZPBP
